Paper: PMC12689408
Gene lists read by software from the paper's tables and supplementary files (Rummagene). Names were converted to human gene symbols, whatever the organism studied; row order is not kept.

Column: ftox-07-1692410.nxml-TABLE_1-Gene
Genes (5): FTH1, GAPDH, GPX4, HMOX1, SLC7A11
